Paper: PMC3917605
Gene lists read by software from the paper's tables and supplementary files (Rummagene). Names were converted to human gene symbols, whatever the organism studied; row order is not kept.

Column: v1.xml-Table_1-HTGLocus
Genes (11): ABCA1 ANGPTL3 APOA5 CETP CILP2 GCKR LIPC LPL MLXIPL MX1 TIMD4
